Paper: PMC8769072 (part 1 of 5)
Gene lists read by software from the paper's tables and supplementary files (Rummagene). Names were converted to human gene symbols, whatever the organism studied; row order is not kept.

Column: MSB-18-e10584-s008.xlsx-ProP-PD_benchmarking_set-Unnamed_18
Caption: discriminatory power of each of the metrics using a ProP‐PD motif benchmarking dataset (Dataset **EV5**)  Dataset EV5  Click here for additional data file
Genes (262): SCNN1B, ROBO1, CALM1, GLI1, APBB1IP, MNT, TOB1, SETX, LDLR, SQSTM1, EIF4G1, MYLK, CDKN1A, KLF11, LDLRAP1, EIF4G3, PML, RYR2, KMT2A, TSG101, ZYX, ATXN1, HIPK2, NOS3, MYO10, MXD1, PAIP2, KCNQ2, TGFB1I1, BRCA1, IQGAP1, PPP3CA, TNRC6C, TP63, TBC1D25, PXN, SMAD1, SNUPN, XIRP1, KLF10, PCP4, ZNF451, FAT4, ATXN2, GLI3, CCDC8, CLTC, PAK1, CLSTN1, GTSE1, DDX3X, WNK4, KLF13, RAB11FIP2, PDCD6IP, IQSEC2, TNRC6B, KANSL1, EIF4EBP1, FYCO1, MYO7A, DNM2, GJC1, SELL, FUNDC1, TP53, BABAM1, SLC12A3, ITPKA, MAPKAPK3, DISC1, NFX1, EPN2, DAXX, PTK2, SDCBP, OPTN, GRIN1, RNF4, NFE2L2, AXIN1, DAPK2, SCAMP3, KCNQ1, MCMBP, HGS, SETD1A, KMT2B, BTK, ATCAY, SOS1, AMOT, UBA2, RFX5, GSPT2, TGIF1, PIK3R1, IRAK1, LRP1, PEX19, SYNE2, PPEF2, USP10, RFX7, RAD54L, EHBP1, NOS2, ADAM15, ITGB2, MXI1, RAPGEF1, SETD1B, VPS37B, NCF1, SCNN1A, LRP8, WBP1, RANBP3, PICALM, PIAS3, MDM4, HDAC4, BNIP3, NUMB, KMT2C, SKP2, PGAM5, BNIP3L, BNIP2, AP3B1, RELA, OGG1, PAN3, SCN5A, CASC3, EIF4EBP3, ABL1, ULK2, PAWR, CACNA1C, USP25, PIAS1, AP3B2, FNBP1, TNRC6A, PLEKHM2, PAIP1, MDM2, MTA1, APC, PIAS4, TOB2, RAD51, TERF1, CD4, DNM1, EXOSC9, ERBB4, FYB1, ANK3, KANSL2, CBX4, TP73, UBE2E1, VCL, EIF4EBP2, ZCCHC7, ATG4B, MYLK2, SPAST, IQCB1, AFTPH, NFKB1, IKBKB, LRSAM1, H3-5, NGFR, PAGE4, LARP4, STAB1, LNX1, NUMBL, PIAS2, MAPT, RB1CC1, RBSN, KDM1A, AMER1, TEX14, UNG, LNPEP, ZHX1, PEX5, PALB2, ATP2B4, GEMIN5, WNK1, ARRB1, DAG1, MYC, ITGB7, CDC20, CACNA1S, SELP, TTC3, BPTF, SH3BP2, MCL1, EPS15, OBSCN, ATG13, MARCKS, LARP4B, MGA, DRC9, MXD4, BIN1, HIP1, MAD1L1, CNOT12, ZCCHC12, NUMA1, AGFG2, MPL, AP1AR, AMPH, MGRN1, RB1, SCNN1G, EEF2K, SP100, KMT2D, ULK1, FBXW7, CALCOCO2, TOM1L1, RANBP2, APP, NBR1, ARK2N, ITGB3, DAPK1, KCNQ4, SYNRG, GGA2, ZMYM5, AGFG1, SNCA, PAIP2B, SCN2A, ATF7IP, STON2, H3C1, STRN, FAS, SYNJ1, TRPV5, CALR, ITGB1, EPN1, HDAC5, TBC1D5

Column: MSB-18-e10584-s016.xlsx-HD2_Combined_-_Known_Interactor-gene_name
Caption: only under the Ca2+ condition, suggesting that Ca2+ primed the protein for binding (Dataset **EV9**)  Dataset EV9  Click here for additional data file
Genes (325): SOS1, MYCBP2, USP53, F2RL2, LATS1, TP73, NUMA1, WTAP, CREBBP, DCC, MNT, ATXN2, TAF1, ARNT2, CLINT1, TBC1D5, AMOTL1, SMAD1, RNF111, EIF4ENIF1, FGFR2, EAF1, IFI16, TOB2, ENTREP3, RANBP2, ATXN2L, NDFIP1, CHD8, STBD1, RAPH1, FYCO1, HNF1B, PTK2, BCOR, GTSE1, ZNF609, MCC, NHSL3, DOCK7, STON2, PRKAA1, C2orf68, ARRB2, RBBP5, FNBP1, ATG13, MXD3, AAK1, SLC35A5, PHF23, SEC16A, MYB, ZBTB48, PIAS1, KANSL3, VAPA, ERBB4, MDM4, IPO5, SUZ12, ULK1, PIK3C2B, EWSR1, RBM14, PXN, TMEM51, REPS1, NEDD4, TTYH2, ARHGEF10, MARF1, FAF2, LAPTM5, PDLIM7, MEX3C, RAD18, TSG101, PLEKHA7, PIAS2, ZMYM5, STAP2, WDR83, HDAC9, PRKCSH, TP53, ATXN1, EPS15L1, ASAP2, ITSN1, CBL, GRIN2D, SH3BP2, HNRNPC, TAF6, PRRG3, RUNX3, SLC12A1, SLC12A2, CHMP1B, LRSAM1, PLEKHO1, EIF4G1, AJUBA, PICALM, ATN1, TRIM37, HLTF, N4BP3, CCDC85C, KRT76, BNIP3, EP300, RNF11, BMP2K, PAIP2B, TRO, PTPN4, KMT2A, EFS, AMOT, SH3KBP1, RIN3, CNOT12, NUMB, RABGAP1, ZHX1, PRRG4, DPPA4, ARRDC3, PAX7, YLPM1, KHDRBS1, BMI1, FBLIM1, NUMBL, UBQLN2, PKP4, ARK2N, ITSN2, NOTCH1, DNMT3B, PIK3R1, WBP1, CREB1, RAPGEF6, AR, PIK3R3, SH3BP4, JUN, HDAC5, LPXN, DLGAP4, PIAS3, MTA1, TRIM47, BNIP3L, NFE2L1, PKNOX2, TCF20, LMNA, TRIP6, EIF4EBP1, ANAPC1, PHIP, NFE2, BAG4, TMEM171, HNRNPUL1, SCN8A, DICER1, ACTL6A, NEK9, LDLRAP1, HUWE1, TMEM52B, NUP98, RABGAP1L, SMARCC1, ASAP1, HMGA2, DAZAP2, RNF4, DAB2, DNM2, DOCK1, ERBB2, SPEN, LARP4B, TULP4, ARHGAP32, ABL1, TMEM92, UNK, LITAF, NFKB2, GAK, SCAMP3, BCAR1, PLSCR1, PEAK1, NCOR1, PRR7, VCL, TTN, DYNC1H1, PATJ, SCN5A, TNK2, HNRNPU, MAP4K1, KLF11, PIK3R2, STAM, TEX14, HGS, MGA, LATS2, UHRF2, CBX2, HRNR, KLF5, GGA3, PAIP2, ZYX, AMOTL2, NEO1, PEX5, MAP1S, RUNX2, UBQLN1, DLGAP2, FOXO3, TP53BP2, CYYR1, TP53INP2, MGRN1, AKAP13, PPFIBP2, EIF4G3, BUB1, TRIP12, TULP3, RELL2, WNK4, GJB5, TSHZ3, PIK3C2A, PAIP1, ARL6IP4, DOCK3, TOB1, CUL4B, HDAC4, LDLRAD4, C1orf94, PHLDB2, TMEM139, GLIS3, MS4A10, PIAS4, RUNX1, TMPO, NACAD, HSH2D, HOMER3, CDK8, ARRDC1, CBLC, NDFIP2, TMEM255A, TGFB1I1, EZR, MAGEL2, NFX1, IRS4, ARAP1, NFE2L2, AGFG1, PHF12, TOM1L1, MAP4K5, TNS3, PTCH1, TP63, ENTREP1, SQSTM1, EPN3, GSPT2, WNK1, VOPP1, DTX1, IRS2, SMAD6, RFFL, WBP2, CCDC6, SUSD6, MAGEE1, EPN2, ADAM15, SOS2, PRRG2, STRN4, DOCK5, TRIM4, AMBRA1, GOLGB1, ZMYND8, PRRG1, INPPL1, CRY2, UBAP1, TTYH3, MXI1, RBM11, EPN1, TNRC6C, MAP1A, EPS15, SCNN1A, ASAP3, BLZF1, PIP5K1C, GLI2

Column: MSB-18-e10584-s016.xlsx-HD2_Combined_-_Dark_Proteome-gene_name
Caption: only under the Ca2+ condition, suggesting that Ca2+ primed the protein for binding (Dataset **EV9**)  Dataset EV9  Click here for additional data file
Genes (710): TMEM51, GRAMD1B, CCDC17, IGFLR1, BOD1L2, VSIG10L2, KLHDC4, MARF1, LARP1B, C2CD2, TMEM71, TMEM114, PERM1, FAM180B, TSPYL4, SAAL1, FBXO34, SH3YL1, ANKRD52, SZRD1, TRIM4, SPATA31A7, ZIK1, HMGXB3, WBP1L, SIPA1L2, ZNF30, SAP25, PAN3, DCAF5, C3orf80, FAM193B, RRP15, RGPD3, PRR12, ZNF358, PRRG4, SLX4IP, R3HDM4, NXPE2, BTBD8, SPINDOC, OOEP, HSFX3, LYSET, ZBTB44, TRAFD1, WDR70, SLC9D1, BEND6, C12orf71, FAM186B, CARMIL3, CIPC, RBM26, VPS50, MS4A8, NIPAL3, COL20A1, GPATCH2L, C11orf91, ZNF329, SUPT20HL1, SLC5A9, MINDY4, ZFHX2, TMEM209, RETREG3, ZNF518A, TMEM132E, ZBTB47, POM121C, USP53, STPG4, CCDC93, NIBAN2, OR52W1, ARHGAP30, FAM89A, HSFX4, ENTREP2, TMEM266, ZNF467, AGAP9, ZNF280B, ZNF783, KLHDC7A, ZNF280D, CFAP46, CCNI2, TTC23L, ZNF660, GPBP1L1, ENTREP1, TCP11L1, TMEM255A, CEP126, POU2AF3, KHNYN, SLC16A5, SYCE3, NPIPB11, ZNF471, SCAMP4, BICRAL, CCDC14, MYO15B, ZMIZ2, FAM120AOS, POGLUT3, PRCD, MBD6, RABEP2, KIAA1671, CSRNP3, MRPS35, PLEKHG4B, RDH14, STK36, DNAH6, FAM171A2, MRPL54, NBPF20, ZFC3H1, TRMT2A, ZC3H18, NOL4L, USP9Y, LENG8, MYRFL, RIMBP3, CFAP20DC, CUEDC1, SMIM34, MFSD2B, MICAL2, ZMYM1, INO80E, ZNF835, CFAP47, USF3, CFAP65, ZNF488, TMEM184C, ZNF227, PROSER1, CCNJL, ZC3H4, SPATA31E1, ATP10B, PDIK1L, LRRC66, POM121L2, ZNF862, ISG20L2, PTRH1, RTL9, LURAP1L, TEDC1, PCDHA2, NEMP2, TIMCC, ZMYM5, SHISA3, PRDM15, CATSPERD, ETV3L, LRRC17, VPS13D, C19orf25, KCTD19, RIMBP2, ARMC6, NCKAP5L, ZCCHC14, ZNF672, KRT76, XKR5, PLA2G4F, YIPF7, PLEKHG1, OBI1, ZNF648, IQSEC3, SYNDIG1, KIAA1614, SERTM1, QRICH2, YLPM1, GRAMD1C, GAB4, ZNF831, TMEM92, PCDHGA1, MDN1, BTNL8, NBPF19, FRY, SPATA46, TMEM252, ZNF48, TASOR2, TGM7, SHISA7, EPS8L3, C16orf54, PEX39, ITIH6, NBPF9, UBXN4, FAM219A, SYNRG, OLFML2B, ZNF142, OR5T3, ARK2N, SPATA31F1, NRK, GOLGA8A, TVP23C, BOD1L1, CCDC61, ZSCAN5C, ZBTB40, RESF1, QSER1, C2CD4C, ZNF480, CYYR1, CLEC2L, KLRG2, SUSD3, ATP10D, GAREM2, FAM193A, JAKMIP3, MED12L, SH2D4B, C8orf88, SPMAP2, ZNF654, PPP1R26, SPATA31G1, FSIP2, USP54, ADGRA1, RPL3L, ZNF526, TMEM184B, IFFO1, NBPF26, MBD3L2, WDR97, TTLL6, VWA3B, BRD10, TMEM52B, C16orf46, CGB7, AHDC1, SFMBT2, SLC35A5, NPIPB4, KLHL5, C1orf185, CIROZ, SYCP2L, FAM220A, SPATA31A1, TRIM52, ZNF419, MINAR2, AGAP4, FSBP, RP1, AP5B1, OR52H1, ZNF710, SUPT20HL2, ZNF415, SAXO4, C2orf81, CCDC177, ZBTB39, GPR179, CSAG1, CRYBG3, PRRC1, SPMIP5, TMEM44, RNF44, PRRC2B, EZHIP, PWWP2A, SIPA1L1, RBM33, ITPRIPL1, CEP44, ZNF778, KGD4, ATP8B3, SCAF8, PHTF2, MIDEAS, PPFIA4, FRYL, LURAP1, RIPOR3, ANKRD34A, SEC14L5, C14orf119, NYAP1, NKX1-2, MORN1, ZBTB43, ZNF768, IQCE, KIAA0513, ZNF341, MS4A10, KRABD4, SPATC1, CFAP54, SPATA31D4, UAP1L1, ZNF786, ATP13A1, ICA1L, AQP12B, TFAP2D, CCDC144A, ZNF574, VSTM4, PRMT2IP, MGAM2, KRABD3, FGD6, PRPF40B, DEFB116, ZNF214, ZNF554, PPP1R35, RBM41, NEURL4, TMEM151B, GPR176, SOWAHC, UBAP1L, RSBN1, EPOP, FAM47A, MBD3L3, TMEM179B, NHSL3, ZMYND15, C19orf47, DVL1, ZNF600, PPM1J, ZSCAN18, DNAI3, TMEM116, KCTD8, FAM187A, PRRT4, NBPF11, FAAP100, SACK1C, PRRG2, SPOCD1, TEX13C, PLEKHG7, DNHD1, MSANTD1, TTC31, TANC1, IQCK, VWA5B2, ANKRD62, MAU2, MACF1, CACNG7, APCDD1L, SCIMP, SPMIP4, MYPOP, PDZRN4, C6orf132, SAMD11, TNRC18, VWA7, CCDC15, TCF24, C2CD4D, WDR37, ZNF777, PCDHAC2, SLC35F4, ZNF385C, SAGE1, CCDC85C, TADA1, SPATA31A6, UBQLNL, KHDC1L, TMEM202, SECISBP2L, ASB18, ZNF878, HYCC2, ZNF532, ZNF583, IRF2BPL, INTS6L, KLHDC7B, FERRY3, LRTM3, ZNF169, RBM12B, TMEM132C, ZNF784, C3orf70, C1orf216, HERPUD2, ILDR2, CCDC57, SERF1B, THAP8, IFFO2, UBN2, NKX2-4, SLC67A2, KANSL1L, RWDD1, MAGEB4, LRRC46, ZNF860, FIGNL2, C1orf94, GIGYF1, GARIN5B, MSANTD4, RGL3, LYPD5, FSAF1, BAHCC1, TEX13A, DNAH3, CCDC124, ANKRD30B, KIF26A, ATXN7L1, ARL6IP6, RSRP1, TMEM151A, TSC22D2, BNIP5, ZSCAN9, SACK1E, ELOA2, TSPY3, PNISR, SHISA4, ZNF487, INO80D, OSER1, WDR59, LMNTD2, RUNDC1, ZKSCAN2, FAM90A22, PANK4, MEIOSIN, ODAD4, DEFB125, TTC9C, TMEM132B, RBM27, ADAM32, TYW2, ZNF771, FAM162B, LENG9, ZBTB37, SUGP2, PLEKHA6, C11orf68, NBPF15, MAGEB18, ALPK3, WIPF3, FNBP4, POMZP3, DMRTB1, ZCCHC2, ZNF609, WDR90, PRR23E, KTI12, FAM43A, TRMT10B, LTAP1, SNX11, TMEM61, ZBTB9, RTP5, ERICH3, CCDC187, ATRNL1, TRIM66, ARHGAP27, C6orf47, OTOG, KNDC1, RTL8C, FRMD1, RFX7, GPR137C, POU2AF2, IHO1, GPBP1, CASKIN2, HHLA1, GPR156, TMEM52, NPIPB13, TRIM64, RGPD2, MEIOC, ZGRF1, FOXRED2, AP5S1, ZNF287, AMIGO3, IGSF9B, OR56B1, ZFR2, SFXN5, THUMPD3, ZNF445, ZCRB1, TAF6L, NUTM2D, SLC12A9, PRR14L, CACNG8, VWDE, POGLUT2, PRSS41, ABTB3, SPHKAP, CFAP97, ZNF507, RAD54L2, N4BP3, DMRTC1B, ELAPOR2, RSPH6A, DUS3L, SLC35A4, OR52I1, TEX44, RSPH10B, SPATA21, DSEL, NPIPA3, ZNF316, ZNF579, TERB1, FAM53B, MNMIP1, C8orf58, SYTL5, OR13H1, TMEM139, C1orf159, SAP130, C15orf62, ZNF347, FAM13C, C2orf66, SLC25A35, CCDC191, ANKRD13B, TTC28, NHSL2, PCDHGC5, PLSCR2, TPRX1, ZNF528, KIAA1210, HMCN2, SLC35E3, NBPF1, RNF223, ARGFX, OR10K2, TMEM94, ZNF8, FAM199X, GAS2L2, CCDC154, RINL, MS4A18, PPP1R2C, TEX19, SYT15, ZNF362, METTL25, ATF7IP2, GAL3ST4, GARIN3, TMEM174, ZNF718, CFAP36, UBFD1, TMEM191C, TTYH2, ZNF608, CEP85, MUC3B, FRMPD3, INAFM1, TMEM171, PVRIG, FAM217B, BAIAP2L2, NPIPA2, GMEB2, ZNF177, OR1N1, MFAP3L, KANK4, SPATA31D1, C11orf65, ZNF221, TM6SF1, MALL, TSPYL6, RALGPS2, WDR44, KATNIP, CCDC87, C10orf71, EDRF1, TMEM237, EFCAB6, NYNRIN, GSE1, TRB, SPATA31C2, CIMAP1C, ZNF407, ZNF197, MRPL43, STPG3, QRICH1, FAM171A1, MLLT6, ZFP69B, SHOC1, PCNX3, TAS2R41, R3HDM2, PTPDC1, KATNBL1, KIAA0408, UBE2U, MORC4, ZDBF2, RIMOC1, DISP2, FHIP1A, DNAH17, MUC2, TMCO4, NSUN7, R3HDM1, ZSWIM8, LZIC, GDPD4, PRRG3, EFCAB5, BORCS5, PTCD1, TM2D1, INKA1, ZNF541, ZFP3, BCL7C, KCTD18, MS4A14, TDRD5, CEP170B, SHROOM1, SLC2A7, KLC4, TEKTIP1, SLAIN1, SNX30, PLEKHG3, ZNF433, DNAH10, SLC7A6OS, KLHL4, EPPK1, VPS9D1, HRCT1, C2orf68, OR56B4

Column: MSB-18-e10584-s016.xlsx-HD2_Combined_-_Drug_Targets-gene_name
Caption: only under the Ca2+ condition, suggesting that Ca2+ primed the protein for binding (Dataset **EV9**)  Dataset EV9  Click here for additional data file
Genes (96): GLP1R, EPHA2, CACNA1H, CACNA1I, PTGS2, NDUFS2, GRIN2B, SCNN1A, ABL1, PGR, SCNN1B, NPC1L1, MTOR, SCN3A, SLC12A2, ESR1, NDUFB1, GRIK3, GRIN2D, HTR1A, ALDH2, KCNH3, CSF2RB, VDR, DRD1, FGFR2, EGFR, NR3C2, KCNH8, KCNH7, ADRA1D, BCR, GAA, HDAC4, KCNH4, IGF1R, SCN8A, CACNA1G, SCN5A, EPOR, GABRQ, TYK2, GRIA1, PDE3B, HDAC9, KCNH2, RRM2, SRC, CD3E, POLA1, AR, PDE6A, MT-ND6, SV2A, ERBB4, HDAC5, RYR2, NDUFB3, ITK, DNMT1, CA14, KCNQ3, PTGER4, CACNA1B, GSK3A, DPYD, RET, SCN11A, KCNB2, FLT4, SCN1A, SLC12A1, NDUFS3, KDR, SCN10A, PTGS1, NDUFB8, PDCD1, NDUFAB1, SLC12A3, ERBB2, FYN, KCNA5, JAK2, RRM1, SCN9A, GRIN3A, SLC22A12, CACNA1S, POLE, BRAF, HCN4, PDE6B, SCN2A, PDE3A, GRIA2

Column: MSB-18-e10584-s016.xlsx-HD2_Combined_-_Colocalization-gene_name
Caption: only under the Ca2+ condition, suggesting that Ca2+ primed the protein for binding (Dataset **EV9**)  Dataset EV9  Click here for additional data file
Genes (1860): MED12, UBE2L6, INO80E, ACKR2, EAF1, PLSCR4, MLH1, ARHGAP18, ENTPD7, NPAP1, MARK1, PSMD2, ROBO1, USP53, KLF4, RARS1, MILR1, PPP1R26, DISP3, DCLRE1C, NCKAP5L, MAF1, MLX, SEMA6C, WNK1, HK1, MAST4, ADRA1D, PAXIP1, OAS1, TP73, PLEKHO1, TSG101, EPB41L4B, NPC1L1, ARNT2, IRAG1, RTN3, RNF14, SPATC1, POLE, USF3, AASDHPPT, ANXA7, PUM2, ERC1, SALL2, MIDN, PIGQ, SLC12A3, TTF2, ARHGAP30, HYOU1, PPP1R8, SMTN, TADA3, PRSS16, TFG, MYO5A, ATAD2B, MYOF, MTOR, CREBBP, APP, TMEM92, PTPN12, PDLIM4, PEG3, CHTF18, CFAP46, NFE2L3, NCOA2, OR10K2, MAN2B1, ADNP, LARP4B, FOXO3, VAMP4, TNRC18, CFAP36, HERC5, PIAS3, YIPF5, TRAIP, IFNLR1, MADD, FLNA, SCAF4, SALL1, GALNT9, TP63, ASAP3, KANK4, STX17, CD109, DEPDC5, RUNX1, UTRN, CDH9, USH1C, TADA1, CDH6, HEPH, CECR2, SYNDIG1, ARHGEF11, DIDO1, ESPL1, EPHB4, TSPY3, STIM1, DISP2, PARP10, TOB1, INPP5K, MXD1, PRCD, UNC80, STAT2, CCDC6, GAA, FGB, PCDH1, ARRDC4, FOXM1, AEBP2, ROBO4, TRIM4, CEP192, FNIP2, ZBTB7B, NF1, EGFR, TAF4, SPIB, TNXB, ITPRID2, POU4F3, CFAP54, CARMIL2, SPMIP4, TRIOBP, ATRX, SH3KBP1, MAST2, SMARCA2, SQSTM1, FAT4, ERRFI1, DFFA, NLRP1, SMAD4, DOCK7, RRM2, CNKSR2, SH2D3C, CMTM3, ANKRD11, BMI1, CPEB4, ELOA, DUSP10, CLEC11A, CDADC1, UBR5, ZNF148, CUX1, ARHGAP6, PCLO, CCDC92, TNRC6B, ETAA1, DTX2, TOPBP1, CEP250, CATSPERD, THUMPD3, BNIP3, POU4F2, NFAT5, PPP6R3, ABCC5, RPS6KA3, SCN8A, HNRNPC, PPP3CC, GABPB1, MEF2C, SUPT6H, PTPDC1, LURAP1, WDR13, RASA1, MAL2, ATG13, ISL1, AKAP9, ICA1L, PPL, ZNF143, CTTNBP2, KCNJ3, AKAP3, AUTS2, AFF1, LGR5, FBF1, PSMD8, PEAK1, CARD11, ERCC8, RNF17, VAPA, EMSY, AKNA, SLC35A4, SCP2, DNAH7, KPNA1, SS18L1, MAP3K20, DUSP4, SGIP1, TEX44, CCDC91, ABL1, IRS4, KATNBL1, GPR179, MXI1, SPI1, SMARCC1, CASS4, ANO6, CACTIN, TNIK, GAL3ST4, NRIP1, MAML1, ATP10B, LAX1, POC1B, MAP1A, SLC39A5, DOCK5, COP1, UIMC1, RFX1, SHROOM3, OSBPL6, CERS5, NPLOC4, FASTKD2, SIPA1L1, ETS2, MACF1, MXD3, ZFYVE19, SLU7, RTN4, ATN1, MLLT10, NEDD9, GOLGA4, TRIM37, SETD1B, ATF4, SLC1A1, H2AC25, TTYH2, KIFC2, KDR, PAK2, BCL9, MAP4K1, MAP3K21, ZMIZ2, ZBTB48, RECK, MYO15B, BANP, UBAP2L, IL31RA, FAM193B, AKAP5, STXBP3, SOCS5, NDE1, GRIA1, ANK2, LMTK3, SH3D19, KCNB2, MYH3, PICALM, ADAM10, PEAR1, NEDD1, N4BP1, NDUFAB1, NOP2, SPTBN4, RBBP6, KIF26B, HEY2, KIF24, TJP1, SLC13A3, OSBPL3, SHTN1, STX6, PAG1, GATA4, ACACB, TTLL6, ORC3, SYTL2, GLI2, CRCP, ESRRB, ZC3H18, GNL3, TBC1D15, NOTCH1, AGFG1, JCAD, FA2H, EIF3G, SNAPC4, SORBS1, TYK2, SCAMP3, SPNS1, MAP7, MARF1, MRTFA, SAGE1, CD300E, ZNF385A, RBM5, FZD5, PSD4, RETREG1, GAREM1, PRKCSH, HUWE1, LRSAM1, RBM10, TBC1D5, NUP153, ABI3BP, TUT4, GNAS, PQBP1, KLRB1, RAD18, ARHGAP27, HNRNPU, USPL1, ZFR, CHUK, GPBP1, TMBIM1, NEK1, SRF, HNRNPUL1, NUP98, DMXL2, SFXN5, MAP3K5, CACNA1E, DNM1, EIF4ENIF1, RAB11FIP2, DLGAP4, BRD4, DOCK8, HACD3, ABRAXAS2, TSEN54, SS18, TCP11L1, PHF2, LEF1, BAIAP2L2, ZYX, PEX5, FAM217B, SACK1H, CELF1, CDK12, ATF5, MCC, IL22RA1, PODXL, BAG4, EWSR1, STAU2, SMG1, BCAR1, LDLRAD3, STK35, PPP1R9B, CARF, FRMPD1, CDH10, MAP2K5, PCF11, RAPH1, GPIHBP1, TBXT, SETD2, IVL, DIAPH1, CD3E, NAV1, ING3, DENND2A, OSBPL11, OBSCN, AP5B1, CASZ1, PLA2G4C, OR52I1, HFM1, PAX6, NUMA1, SMC4, PTPRN, EYA1, POU2F2, ARHGAP31, TTYH3, RANBP2, CHERP, ATF7IP, DAB2, NBDY, AFAP1L1, FAM161A, ALS2, STAG3, POU3F1, GAS2L2, RPL3L, OCA2, BLZF1, CTTNBP2NL, AATF, DNAJC2, PRRG1, TAOK2, ATP11A, GABRQ, ANK1, DOK7, AJUBA, TSC1, GCFC2, TMEM108, NUMBL, DCC, PPOX, SKIL, ZNF771, RBFOX1, PDIK1L, GRIN2B, RER1, ASIC3, NSD1, PHACTR4, PTK2, DNAH3, EVI5, VIRMA, ARAP3, PATL1, MGA, N4BP3, SF3A1, POGZ, STRN4, ZNF281, BOD1L2, CACNA1B, TRPV2, NUP155, HMGA2, INPP5A, E4F1, ASB18, CBL, TDRD9, MAP6, C2CD2L, KDM3B, ANKRD17, ZC3H13, ZNF589, ABCC6, TRAPPC4, DAB2IP, SIN3A, RRBP1, LARP1, EPN1, POM121C, PNPLA3, DRAM1, CBLB, SLC9B2, AMBRA1, PAIP2, KMT2A, CDK8, TCERG1, KLF12, PDE6A, MAP4K2, KAT5, PTPN13, CTSB, ARHGAP33, MICALL2, GTPBP4, KDM4D, MCM3AP, CALR3, FOXP1, TGFB1I1, PCOLCE, EME1, PTCH1, DENND1A, PHLPP1, TDRD3, ZBTB20, WNK2, TMEM59, MYSM1, INKA1, RNASEH2B, APPL1, SLC34A2, CYP2U1, MLLT3, NOTCH4, MAP10, TOM1L1, EPS15L1, CHD2, PMPCA, ZNF318, LANCL2, CDH12, SP4, POLR3H, COL17A1, PKD1, GPR156, SPATA46, MAP3K2, UBQLN2, SUGP2, PI4K2A, STPG4, AP3B2, UBAP1L, DNASE2, CACNA1I, CGN, AFF2, ZC3H4, RGPD2, RIC1, HNRNPM, NOTCH3, DYNC2I1, FOXC1, PTPN22, SCN11A, MVP, SGO2, RECQL4, MDC1, PHETA2, SOX17, RABEP2, NLGN1, SOX15, CC2D1A, MUC5AC, NPR2, IRF2BPL, GAK, AZU1, KMT2C, BTNL8, RFX3, SLITRK5, DCDC2, IQGAP3, BICD1, PLCH2, GCK, LPIN1, TLK2, PLAG1, CDCA8, ARHGEF12, PLIN5, RYR2, PBXIP1, TAB1, RPS6KB1, SLC7A6OS, FLT4, ELK3, EPS15, SON, PPARD, VEZF1, CPEB2, GRIPAP1, PCIF1, TECPR1, BEST1, XRCC1, ROBO2, PUM1, ZNF554, DTNBP1, NOTCH2, RBM14, SLC25A3, GCC2, DSC3, ADCY8, HECW2, CBFA2T3, NPIPB11, DNM2, ATOH8, FSAF1, GOLGA2, TRIP6, RUFY1, SHROOM1, PALLD, BRCA1, NOL4L, EXOSC10, SASS6, SETD5, FAAP100, RNF168, PAX8, PLEKHG1, ZFP36, UBR4, ELF4, ERCC6, TUBGCP3, HIPK2, AKAP13, RIN1, PDCD1, PAIP2B, MSL1, DNHD1, PIK3R4, MAP2K4, ZMYM2, EPN2, RP1L1, VPS54, NFRKB, USP37, CCNH, CACNG8, EEA1, SNRK, ASAP2, ZC3H12A, NELFA, SH3BP4, MUC4, MSH3, SHROOM4, MEGF10, MAP4, CREB3L3, SH3PXD2A, TAF6, POM121, RP1, TBX5, PRKX, POLR2A, LYPD5, SSH2, TMPO, KCMF1, MTREX, PGR, ZCRB1, OR13H1, PSME3, PLXNA4, MNT, KAT2B, MIB2, PLCB3, LMNB1, MT-ND6, EHMT2, AKIRIN1, THOC1, CLINT1, CREB1, PARP4, PNN, ESS2, NR1D2, NCBP1, AFTPH, NPM3, ADD3, PHC1, IHO1, NFE2L1, DNAJC12, IFT52, CD27, RNF11, CCDC93, IRS2, BLNK, ANKRD26, TRIP12, TRERF1, SNTA1, TSHZ3, TNK2, TOP3A, NDFIP2, ARID1A, CHD9, FIP1L1, KNL1, IRF2, VSTM4, NEB, KIAA1549, PCM1, MORC4, RNF38, BNIP3L, BSN, HOXC10, UNC79, TERB1, TP53BP2, IGSF9, NEFL, TEX14, IL10RB, DENND2D, ATXN1, CENPQ, TAF7L, MGRN1, RUNX2, PLEKHA7, HAND2, GNG5, UTY, TGM1, ANK3, SSC5D, VPS37A, KCNIP3, HAP1, HERC2, MTSS2, AR, ZIC3, TNRC6A, KRT33B, CDKL5, HYDIN, PXN, SMAD6, ARHGAP35, SECISBP2, LOXL3, ARID4A, DENND4C, BAIAP2L1, CACNA1H, MYCT1, MAP3K10, GATA2, SUFU, NFX1, EP400, FRMPD3, TAB3, STBD1, WIPF2, CLCA1, ORC2, EVI2B, GJB5, TPR, NR0B1, SLC35A5, SPAG8, SCNN1A, POU4F1, SYCE3, TERT, TAF1, LRRN1, BCL11A, PARN, TCF12, ANKHD1, AKAP6, ASXL1, CRTC3, CEMIP2, CABIN1, REPS1, CHIT1, CDIP1, SCAF8, HTR1A, TM6SF1, TCOF1, TRIM66, ATF6B, AHNAK, IQSEC2, PIK3C2B, YLPM1, GRSF1, FAF2, KHDRBS1, AFAP1, CLCA4, REV3L, NKAIN2, NOSTRIN, NDUFB8, HRNR, CEP295, LMNA, USP28, IKZF1, EPB41L3, LIN54, POLK, GPR61, SMG7, TRAK2, CCDC124, RASAL3, MAU2, ACTL6A, SH3RF2, CHMP1A, PNISR, HSF1, PIP5K1C, CAMSAP3, ARHGAP32, EPPK1, EHMT1, MNMIP1, VASH1, AFDN, NEURL4, TRB, NEDD4, NEDD4L, WBP2, ITPR3, KDM5A, MMACHC, CNTRL, DCAF5, TP53BP1, FKBP15, MBD1, NDUFS2, AHNAK2, MSL2, RUSC1, SLCO2B1, STAT6, PRDM15, ZNF609, KRT76, MARCHF6, FNBP4, CCDC120, TCF7L2, LSP1, HOXD10, GGA3, SCN10A, CAMSAP1, ULK1, NCOR2, FMN1, TACC2, KIF2A, FOXK2, ADAM15, MFAP3L, NSUN2, WNK3, CLASP1, SCN2A, SNX30, PLEKHM2, RBM11, WDR3, HJURP, PGRMC1, PCDH12, MYO5B, KSR2, MED15, FANCE, PTPRN2, LDLRAP1, RRP12, PASD1, NPIPA2, SCAND3, ZSCAN4, RNF6, MISP, HES1, SAP130, RASA4, EP300, USP20, SBF2, RABGAP1L, KDM6B, FGFR2, RLIM, NUP160, MED13, SHC1, MTUS2, CHD3, RAPGEF6, TTC3, ACOT11, ZBED1, CEACAM1, SV2A, VCL, USO1, SP3, ADGRB1, EMD, DUSP5, TRIM59, LDB3, CDHR2, KMT2B, NEK8, SH3BP5, WDFY3, UVRAG, ADAM17, OSBPL7, PRDM1, ZNF335, NOS1, SAPCD2, PRR14, STAP2, TULP3, PHF7, ARL6IP4, TNS3, ZNF804A, DDX20, MYLK, ITGAE, DOCK4, NCOA1, KDM5D, MESP2, CHD8, MALL, GLI1, CAMTA1, PHF23, PRPF40B, MYT1, MTA1, PAIP1, HEYL, PTK6, FMN2, TP53INP2, COBL, TPX2, SRRM1, PLEKHA5, ZNF638, RFFL, PPARGC1A, NUAK2, TBP, PSD, UNK, SPICE1, PUF60, SEH1L, MAML2, ABCA2, ANAPC2, SCNN1B, SLCO1B1, IL16, LITAF, SIX5, POU2AF3, HSPB1, MYO1E, VPS37B, ING4, MTCL1, KDM6A, IQSEC3, APBA2, ZC3H14, DDX46, UNC119, PIK3C2A, UNC13B, KMT2D, SORBS2, DNAH10, PDCD7, WIPF1, WTAP, KAT6B, CDC42SE2, LPXN, INPPL1, PPP1R9A, PLEKHA4, KRT4, CSNK2A2, ADGRV1, DCAF1, GATA1, STRA6, LSAMP, MAGI2, WASF2, SHROOM2, PPP6R1, BNC1, FAT2, MMP17, SLCO4C1, ELP4, GTSE1, ANLN, TULP4, EIF4G3, CPEB1, RIMS1, SPIDR, AFAP1L2, PTPN4, ACAN, RIMS2, FNBP1, NUP62, SLC3A2, SLAIN1, DST, PALMD, POPDC2, PARP14, POLR1B, MYO1C, MAPK11, SAMD4A, PACS1, SUZ12, E2F3, MBD5, TMEM114, UBAP1, PPFIBP2, WASF3, DGKI, ZBTB10, HCFC1, WDR59, DMTN, KGD4, KANSL1, THAP11, NCCRP1, DMTF1, DDX27, HCFC2, PAK1, SEC23IP, TMEM115, SPTBN1, TCF7L1, COPB2, AP5S1, ZNF423, INVS, EHBP1, PLEKHN1, CBLC, KIF26A, NUAK1, MADCAM1, TOM1, JUN, DMRT1, TOB2, RTL8C, DDN, ADD1, KDM7A, ERBB4, TNS2, CRY2, NEO1, HSF2, HIPK1, RBL1, CCDC154, UBN2, GRIA2, MIS18BP1, ARHGEF5, KIF13A, STRADB, ATP8B3, SIN3B, WDR18, SP7, MSH4, DAZAP2, INCENP, COL27A1, SCN5A, CTDP1, ZFHX3, SLC40A1, SEPTIN4, CIC, EGR2, PPP1R15A, NKD2, RUSC2, GGA1, MBNL1, THEM4, CD14, NCF4, EML4, VCAN, FYB1, EIF4G1, CCDC88C, KAT6A, PIK3R1, SHANK2, AP2A1, AFF3, BLM, SIK1, DBNL, SERTAD1, KLHL4, CCNK, SDCBP2, DNAJC1, NFATC4, PPRC1, IRAK1, ADAR, CCDC13, NFE2L2, SLC25A35, MEOX2, SLC25A23, SLC17A7, CDH4, NPAT, RAB3IP, IPO5, PIAS2, MAMLD1, PLAGL1, TCF20, CRKL, WIZ, ZHX1, PAX3, PIK3AP1, MAGEB18, PTGS1, CSTF1, CACNA1A, GULP1, CEP63, HIVEP2, PERM1, PCNT, KLF11, AKR1A1, BRI3, ROBO3, YEATS2, PRMT7, AEBP1, FZR1, BPTF, SPEN, GEN1, KIF21A, NXF1, HS3ST3A1, BMAL2, CNTFR, GRIN2D, BIRC6, BECN1, SMAD1, BIN2, NDUFS3, BRF2, PSMD9, MSI1, STOX1, CEP85, SEC14L1, SAMTOR, U2AF2, MAGEA10, SLC39A11, SMCR8, ATP5F1B, TM2D1, LTK, ARRDC3, RNF187, KRT1, RELB, MTSS1, WNK4, BMPR1A, NIBAN2, SERPINA9, SHISA7, SLX4, NRG1, PARD3, RDH14, ARRB2, RC3H2, CDH2, DHX8, FBXW11, AMOTL1, GBF1, MRPL54, MASTL, NOVA1, MEF2A, SOS1, CIZ1, HEY1, POLM, GPRC5B, ELF1, ATXN7, NUCB1, SUPT20HL2, INTS6, CRTC2, UBQLN1, BCR, UBN1, BCL2L14, TMEM131L, PHLDB1, HAX1, OBSL1, MDM4, MYH13, FRMD6, PEX5L, FNDC3A, DRC9, PRKAA1, CDC25C, SRRM2, NR2E1, DNAH1, DZIP1, WDR44, NUDT9, MRPL43, HNRNPK, ICE2, MACROH2A2, ATG2B, MAK, TFAP2C, FASN, ZBTB17, TMX3, IRF7, FOXK1, IL23R, BAZ2A, AGBL5, CUL4B, NUP58, ZBTB38, SHISA5, CHD4, ANO7, MYO15A, IQCE, SGSM2, SLC31A2, INTS12, CLTB, ZMYM1, CEP170, QRICH1, UNC13A, RSF1, SUPT20H, PDIA3, HOMER3, DDX52, LDLRAD4, MYB, TAB2, C2CD3, NHS, FRMD7, FRMD4A, CDK13, PRKCZ, C15orf62, TSC22D1, AKAP11, BRCA2, LOXL2, GNPTG, ICE1, POU5F1B, NAA16, BCORL1, RPGRIP1L, PIAS1, ABI1, MPDZ, PTPRJ, BAHCC1, SYNGAP1, CADM2, CCDC14, BPNT2, OR56B4, CHD7, MYO9A, MAST1, TRIP11, INO80D, SH3YL1, EYA3, SPRTN, HGS, DOT1L, ARHGAP26, TPCN1, CDKN2AIP, HIVEP1, PKHD1, SPRY1, SLC24A4, TMEM52B, SLC12A2, GATA6, ATP6V1C1, YTHDC1, KCNH4, GLE1, ATM, PCDHGC5, SCAMP2, NXNL1, H2AX, SETD1A, SCN1A, PPM1E, NFS1, RHBDD2, BCL2L1, EPN3, KIAA0586, UBR3, MAPKAP1, SV2C, TAF1L, TENM1, INTS3, SLC12A9, AMOT, PRRC2A, ISG20L2, SP140, TMEM176B, CHAMP1, RPH3A, CNKSR3, KCNA5, MAGED1, SRC, NR3C2, CASKIN2, FLG2, UBQLN4, TSGA10, ITSN2, USP33, NECAP1, DYRK1A, ZMIZ1, RIN3, WBP2NL, HCLS1, MIDEAS, CKAP5, HTR6, TONSL, CHD5, RABGAP1, ASH1L, DLGAP2, PHLDB2, SCAI, DVL2, CNOT2, ACY1, BBS5, PRCC, TRIM33, ITPR1, MAGEL2, CEACAM5, NAV2, NDUFB1, LDLR, ARAP1, EPAS1, TTN, HIPK3, RNMT, RPGRIP1, BBX, HOXA4, WDR37, MYO9B, CDH20, KMT2E, MYOCD, NSD3, SRCAP, MED13L, DNMT3B, ATG2A, NDFIP1, ATXN2L, HIVEP3, ZNF541, DCHS1, RUNX3, SOX3, GJC1, ESR1, TSPYL2, SAP30BP, FIGN, POU2F1, PIEZO2, EZHIP, TIAM2, CCDC141, FRMPD4, SEMA5A, RELL2, NPIPB13, C19orf47, EIF3A, RBM7, TAF6L, WT1, ZMYND15, IHH, BUB1, SCN9A, FBLIM1, MPRIP, CCDC28B, KIF23, ERBB2, CBX2, ALKBH5, SOX9, PARG, TEAD3, ZMYM5, RBBP5, USP51, ATF2, SLC6A11, HOXB5, KANSL1L, SLCO4A1, ASAP1, SGSH, SCIN, SGTA, EPOP, SMARCAD1, ATP11B, SYTL4, ZBTB21, HOMEZ, MEX3B, NPIPA3, YIPF4, ITIH4, SLC9A2, DOP1B, DMD, PRPF3, ANAPC10, ATP10D, LRRFIP1, GOLGA3, SYNE2, MLXIPL, BIN1, PKP4, DUSP15, POMZP3, PRUNE2, MYT1L, KIF3B, ZRANB3, PTPN6, JMJD1C, USP9X, H2AC12, BDP1, SLC2A7, DEDD, KLHL5, RET, PKN1, ARHGAP5, NFKB2, ABL2, GSDMD, COL18A1, SYCP2L, SEMA6D, STAB2, DEAF1, NAV3, HMCN1, BAG6, KLC4, SLC24A1, RINL, SYNRG, DAG1, PSD3, XIRP2, NKX2-5, ETV3, FILIP1L, PTGS2, INO80, CNTROB, SCN3A, CDK10, SNX14, CASP8, LRRK2, PTTG1, PIP4P1, RAD51C, ATP7A, GLI3, KRT20, INPP5D, SH3PXD2B, USP10, VOPP1, AKAP1, UBA2, TET3, DDHD2, NACC1, ESRRG, RBM27, PGM5, NCOA6, TRIM22, CARM1, CBX1, PRX, SNX11, KCNN3, HMMR, ILDR1, OTUD7B, CEP170B, DICER1, EDC4, MAP2K3, SF3A2, TACC1, NUP214, RNF213, ZNF473, WASHC1, JAG1, ITSN1, HECTD4, MICAL3, ZG16B, SLC32A1, ARID2, KCNH7, SLA2, GON4L, PRRG2, STK31, GMEB2, RNF43, SYVN1, F2RL2, DOCK1, TFE3, STON2, SPTAN1, PIEZO1, ATP12A, HABP4, MYRF, MYCN, CUL7, FANCI, TMEM179B, CBX6, AAK1, KLHL24, PKNOX2, SEC16A, MTF1, HYCC2, SLC5A9, PLEC, PPP1R12A, PDPK1, TREH, DOCK2, ARHGAP12, SLC22A17, ASXL2, ZDHHC8, SUGP1, RNF4, SETBP1, NCDN, FAF1, CNOT12, SYNPO, NASP, TASOR2, ERC2, CDH3, TP53, IL27RA, NFKBIE, SYTL5, ZNF480, NGEF, CDH1, ARID4B, STAM2, CNGB1, MED12L, KATNIP, CLEC14A, GMEB1, PHF19, KDM2A, TBX15, COQ9, PRR7, C1orf116, IFI16, CEP68, ATF6, FAAP20, APC2, CHAF1A, CYP4A11, RPS6KA4, FHOD3, KIAA1210, RNF111, C10orf90, DTX1, C8orf88, SLC1A4, F12, ATF7, USP6NL, BOD1L1, FOSB, PHC3, EPC1, PAN3, DYNC2I2, STRN3, MUC1, NOXO1, PIKFYVE, NIPBL, CDH23, RFX6, CREB5, TMEM67, PELP1, ZFC3H1, FYCO1, KANSL3, ZMYM4, ANKRD13B, PDPN, RHEX, FGD1, CENPF, ABCC10, ELOA2, ATXN1L, CNGA3, MBTPS1, SPRN, CREB3L2, RRM1, TALDO1, PRTG, NR4A3, PIP4P2, TDG, ARHGEF18, YAP1, PRKDC, PHF12, MAGI1, FRMD1, SLC12A1, GJA8, JADE1, LPP, TDRD5, MTUS1, NUMB, ICA1, REL, USP48, PLSCR1, STARD9, NTRK3, CMYA5, SCYL1, ETV5, PIAS4, SLC13A2, HDLBP, LDB2, PGAM4, CAPRIN1, ZNF768, ANTXR1, PPP1R13B, ATXN2, ZBTB4, STK10, NCOR1, SYNM, GPR176, PLSCR2, EGR1, SATB2, NUP210, NFE2, PRDM4, PDE4DIP, MAP1S, CYSLTR2, KLF5, PRSS41, UHRF2, SIPA1L3, ZBTB16, EZR, JPH3, DSEL, HNF1B, HLTF, IFT172, TRPM7, CA14, NCAN, KAT14, HTATSF1, HIP1, TNS4, ATG16L2, MAP4K5, NAXE, GATAD2A, FOXI1, RASSF2, NAA60
